Paper: PMC7756074
Source: Rummagene, which extracts columns of genes from supplementary tables. Genes are given as human symbols even where the study used another organism, and not in the table's order.

Column: Table_2.xlsx-SARSCoV2VsMockNHBE_DN-Table_S2_List_of_downregulated_expressed_genes_is_SARS-CoV-2_infected_NHBE_cells_compred_to_control; Table_2.xlsx-Sheet1-Gene
Caption: Click here for additional data file
Genes (14): ATG9B, CXCL14, CYP4F3, IFITM10, MAP7D2, MYLK, NANOS1, NID1, PPARGC1A, RBM20, STON1, TMT1A, VTCN1, ZNF488

Column: Table_8.xlsx-Up-regulated-Table_S8A_Host_response_pathways_associated_up-regulated_expressed_genes_in_high_viral_load_compared_to_low_viral_load_of_lungs_autopsy_of_COVID-19_patients
Caption: Click here for additional data file
Genes (29): ADAR, BST2, EDN1, EIF2AK2, GBP1, HLA-B, IFI35, IFI44L, IFIT1, IFIT2, IFIT3, IFITM1, IFITM3, IRF7, ISG15, JAK2, MT2A, MX1, OAS1, OAS2, OAS3, PIK3C2A, PIK3R1, PSMB8, RSAD2, STAT1, STAT2, TAP1, TPR

Column: Table_8.xlsx-Down-regulated-Table_S8B_Host_response_pathways_associated_down-regulated_expressed_genes_in_high_viral_load_compared_to_low_viral_load_of_lungs_autopsy_of_COVID-19_patients
Caption: Click here for additional data file
Genes (26): BMP7, CAMK2A, CAMK2B, CCR3, CXCL8, CYP24A1, CYP27B1, CYSLTR2, FGF17, HMOX1, IL12B, IL1B, IL6, MAPK13, MECP2, MMP9, MUC5B, PIK3C2B, PRKCA, PRKCB, PTGS2, RXRA, SFTPC, TGFA, TNF, VDR

Column: Table_4.xlsx-PPI_Network_Topology-Unnamed_23; Table_4.xlsx-PPI_Network_Topology-Unnamed_40
Caption: Click here for additional data file
Genes (88): ACE2, ADAM8, BCL2A1, BIRC3, BST2, C1QTNF1, C3, CCL20, CFB, CSF2, CSF3, CXCL1, CXCL14, CXCL2, CXCL3, CXCL5, CXCL6, CXCL8, CYP27B1, EDN1, EPSTI1, FAM167A, GBP5, HBEGF, HELZ2, HEPHL1, ICAM1, IFI27, IFI44L, IFI6, IFITM1, IL1A, IL1B, IL32, IL36G, IL6, IRAK2, IRF7, IRF9, ITGB3, IVL, KRT24, KRT4, KRT6B, LIF, LTB, MAP3K8, MMP13, MMP9, MX1, MX2, MYLK, NID1, OAS1, OAS2, OAS3, P2RY6, PDGFB, PGLYRP4, PI3, PLAT, PPARGC1A, PSMB9, S100A12, S100A8, S100A9, SAA1, SAA2, SERPINA3, SOCS3, SOD2, SPRR2A, SPRR2D, SPRR2E, STAT5A, TLR2, TMPRSS2, TMT1A, TNF, TNFAIP2, TNFAIP3, TNFSF14, TNIP1, TYMP, VNN1, VTCN1, XAF1, ZC3H12A

Column: Table_6.xlsx-overlap-Unnamed_1
Caption: Click here for additional data file
Genes (31): BST2, C3, CCL20, CSF2, CSF3, CXCL1, CXCL2, CXCL3, CXCL5, CXCL6, CXCL8, ICAM1, IFI27, IFI44L, IFI6, IFITM1, IL1A, IL1B, IL6, IRF7, IRF9, MMP9, MX1, MX2, OAS1, OAS2, OAS3, SAA1, TLR2, TNF, XAF1

Column: Table_1.xlsx-SARSCoV2VsMockNHBE_UP-Table_S1_List_of_upregulated_expressed_genes_is_SARS-CoV-2_infected_NHBE_cells_compared_to_control
Caption: Click here for additional data file
Genes (91): ADAM8, BCL2A1, BIRC3, BST2, C1QTNF1, C3, CCL20, CFB, COXFA4L3, CSF2, CSF3, CXCL1, CXCL2, CXCL3, CXCL5, CXCL6, CXCL8, CYP27B1, EDN1, EPSTI1, FAM167A, GBP5, HBEGF, HELZ2, HEPHL1, ICAM1, IFI27, IFI44L, IFI6, IFITM1, IL1A, IL1B, IL32, IL36G, IL6, INHBA, IRAK2, IRF7, IRF9, ITGB3, IVL, KRT24, KRT4, KRT6B, LIF, LTB, MAFF, MAP3K8, MMP13, MMP9, MRGPRX3, MX1, MX2, MYEOV, OAS1, OAS2, OAS3, P2RY6, PDGFB, PDZK1IP1, PGLYRP4, PI3, PLAT, PSMB9, RHCG, RND1, S100A12, S100A8, S100A9, SAA1, SAA2, SERPINA3, SLC6A14, SOCS3, SOD2, SPRR2A, SPRR2D, SPRR2E, STAT5A, TCIM, TLR2, TNF, TNFAIP2, TNFAIP3, TNFSF14, TNIP1, TRIML2, TYMP, VNN1, XAF1, ZC3H12A
